Paper: PMC7955645
Source: Rummagene, which extracts columns of genes from supplementary tables. Genes are given as human symbols even where the study used another organism, and not in the table's order.

Column: v1.xml-Table_2-Genes
Genes (11): BMAL1, DMD, IL2RG, MCPH1, MECP2, NR0B1, PCSK9, PINK1, PKD1, SHANK3, SIRT6
